Paper: PMC10167021
Gene lists read by software from the paper's tables and supplementary files (Rummagene). Names were converted to human gene symbols, whatever the organism studied; row order is not kept.

Column: fbioe-11-1159639.nxml--Gene_symbol
Caption: by Primer-BLAST from the United States (US) National Library of Medicine, as listed in **Table 1**  Forward and reverse primer sequences of gene symbolsGAPDHALPOCDLX5SP7/OSXOPGRANK
Genes (5): TNFRSF11A, GAPDH, DLX5, TNFRSF11B, BGLAP
